Gene lists read by software from the paper's tables and supplementary files (Rummagene). Names were converted to human gene symbols, whatever the organism studied; row order is not kept.

Genes (20): LAG3, PVR, LGALS9C, VSIR, CTLA4, NT5E, PDCD1, CD24, CD276, CD47, HHLA2, CD200, VTCN1, BTLA, TIGIT, SIGLEC15, ENTPD1, TNFRSF14, CD274, FGL2
Column: fimmu-13-1027838.nxml--Gene_Names
Caption: we input 20 common immune checkpoint-related genes into the GEPIA server for in-depth analysis (**Table 1**)  The characteristics of 20 immune checkpoint-related genesSIGLEC15VTCN1HHLA2FGL2ENTPD1PVRCD24CD200TNFRSF14LGALS9CNT5ELAG3TIGITC10orf54BTLAPDCD1CD276CTLA4CD274CD47

Paper: PMC9523428
